Paper: PMC8560714
Source: Rummagene, which extracts columns of genes from supplementary tables. Genes are given as human symbols even where the study used another organism, and not in the table's order.

Column: fimmu-12-689866.nxml--Ligand_adaptors_in_parentheses
Caption: the most important chemokines involve in the recruitment of neutrophils into the airways ( **Table 2**)  Main murine and human chemo-attractants and their receptors expressed in neutrophils during pulmonary infection and inflammationSystemic nameCXCL1CXCL2CXCL5CXCL6CXCL8CXCL12CCL3CCL5CCL7
Genes (13): NOD2 NLRP1 NOD1 NLRP3 TLR9 TLR10 TLR2 TLR8 NLRP12 TLR5 TLR4 NLRP6 TLR6

Column: fimmu-12-689866.nxml--Chemo-attractants
Genes (9): CXCL12 CXCL5 CXCL6 CCL3 CXCL2 CXCL8 CCL5 CXCL1 CCL7
